Paper: PMC3109510
Source: Rummagene, which extracts columns of genes from supplementary tables. Genes are given as human symbols even where the study used another organism, and not in the table's order.

Column: v1.xml-Table_II-Gene
Genes (12): ANKRD45 C1orf105 CENPL DARS2 DNM3 KLHL20 PIGC PRDX6 SLC9C2 SUCO TNFSF18 TNFSF4
